Source: Rummagene, which extracts columns of genes from supplementary tables. Genes are given as human symbols even where the study used another organism, and not in the table's order.

Genes (10): APC, ATM, AXIN2, BAP1, BARD1, BMPR1A, BRCA1, BRCA2, BRIP1, CDC73
Column: cancers-16-02563.nxml-Table_1-Gene_List

Genes (10): CDH1, CDK4, CDKN2A, CHEK2, DICER1, EPCAM, FH, FLCN, GREM1, HOXB13
Column: cancers-16-02563.nxml-Table_1-Unnamed_1

Genes (10): KIT, MAX, MEN1, MET, MITF, MLH1, MSH2, MSH3, MSH6, MUTYH
Column: cancers-16-02563.nxml-Table_1-Unnamed_2

Genes (10): NBN, NF1, NF2, NTHL1, PALB2, PDGFRA, PMS2, POLD1, POLE, PRKAR1A
Column: cancers-16-02563.nxml-Table_1-Unnamed_3

Genes (10): PTCH1, PTEN, RAD51C, RAD51D, RB1, RET, SDHA, SDHAF2, SDHB, SDHC
Column: cancers-16-02563.nxml-Table_1-Unnamed_4

Genes (9): SDHD, SMAD4, SMARCA4, SMARCB1, STK11, TP53, TSC1, TSC2, VHL
Column: cancers-16-02563.nxml-Table_1-Unnamed_5

Genes (7): ATM, BRCA1, BRCA2, CHEK2, DICER1, PMS2, RAD51D
Column: cancers-16-02563.nxml-Table_4-Gene

Paper: PMC11274893
